Gene lists read by software from the paper's tables and supplementary files (Rummagene). Names were converted to human gene symbols, whatever the organism studied; row order is not kept.

Genes (5): APOE MS4A7 AIF1 APOC1 HLA-DMA
Column: 12672_2024_Article_1123.nxml-Table_3-id; 12672_2024_Article_1123.nxml-Table_4-Gene_A

Genes (5): HLA-DMA LGMN MS4A7 APOE APOC1
Column: 12672_2024_Article_1123.nxml-Table_4-Gene_B

Paper: PMC11233489
